Paper: PMC8379623
Source: Rummagene, which extracts columns of genes from supplementary tables. Genes are given as human symbols even where the study used another organism, and not in the table's order.

Column: mmc2.docx-0-Gene_Name
Genes (189): CSRP1, GAD1, SAR1B, DHRS11, ACY1, PCDH1, EHD3, PDIA6, EPN2, GANAB, C11orf68, TIAL1, TFG, HSPB6, SIRT2, DDX1, HOMER1, ARPC3, HNRNPD, PGK1, EIF4H, MAPK9, TRAPPC3, GMPPA, LIN7C, RUVBL1, PACS1, MYO5A, SMAP2, EIF3A, SNX12, ELAVL2, KRAS, DLST, ACAP2, PRKAR2A, SAR1A, PABPN1, CAPNS1, PCBD1, PFAS, AGFG1, ILF3, DYNLRB1, PPID, DDB1, PURA, GNB1, RAD23B, ACTR2, COPZ1, SYNJ1, HNRNPL, RAB7A, ATP5F1A, GSTZ1, PPP3CA, SNX3, RTN4, ANXA5, NCAM1, CNP, PAK3, CRKL, KIF2A, CAPRIN1, GSN, STAT1, OMG, CAPN2, CRK, DHX9, PSMC5, SGIP1, QKI, COPB1, EEA1, CNN3, ST13, DCTN4, NOS1, LIN7A, AGL, RTCB, NEBL, FXR1, KPNA4, RLBP1, CLTA, MAPK3, G3BP2, SPAG9, DYNLL1, RARS1, PDCD6, AP3M2, IDH3B, TMOD2, AHCYL1, SNX2, TBCB, HINT1, GMPPB, MBP, SF3B2, PRXL2A, CLUH, ACP1, PSMC1, FHL1, WASF3, SNRPD2, PTBP2, PADI2, NUDT21, CRYM, KARS1, CAMK2A, DBN1, PRKAR1A, SNRNP70, UBXN1, ABI2, VPS29, CPLX2, PPP1R7, WASHC4, HECTD4, HK1, PACSIN1, PPP2R5D, WDR44, MADD, HNRNPA1, NPTX1, DMTN, ATP6V0A1, DYNC1I2, RUFY1, YWHAQ, RTN1, NAPG, AIMP1, MYL6, SF3B3, FABP1, ACOT7, TUBA8, ARL8B, MAP7D1, DIRAS2, MAPRE1, IARS1, OXR1, FOLH1, CPE, PLCB1, PPP3CB, LMNA, VAPA, CANX, ABI1, NOVA1, C4A, SEPTIN4, SEPTIN8, CASK, EIF3F, RRAGA, AP1G1, PLP1, DLAT, GNAI1, RAB6A, GNAO1, SNTA1, PRKCE, NEDD8, IQGAP1, PRKACB, ACTR3B, GOT2, NUDC, SYNCRIP, IPO5, SORD, ATP2A2, WDR47, SEC23A

Column: mmc1.docx-0-Gene_name
Genes (135): HSP90AA1, DYNC1H1, ACTN4, PSMD14, PSMD3, DNAJA2, PSMD7, PYGM, HSP90AB1, RPS27A, PSMC4, ATP6V1E1, DCTN1, TUBB, PKM, HNRNPC, SPTAN1, ARG1, PSMB5, CKMT1A, CKB, EEF1A1, HNRNPH1, ATP1A1, ACTN1, USP9X, PGM1, DDX17, HSPA12A, PSMA6, PFKM, VIM, MDH1, DCTN2, TNPO2, HNRNPH3, YWHAQ, ENO2, ATP6V1A, PGD, MAP4, PSMA4, PSMB6, DCTN3, TUBB2A, PSMD11, ATP1B1, PSMB2, CLTB, EPRS1, LDHB, PSMD4, MAP6, GLUD1, RPSA, HSPA9, PGK2, ALDOA, CKM, PSMA8, CUL3, ARPC1A, UBE2V1, ATP6V1D, SNRPD3, TUBA4A, HNRNPA2B1, SFPQ, PSMC2, CLTC, HSPA8, GAPDH, CCT3, GNB5, KPNA3, PSMC3, ATP6V1F, VARS1, PGAM2, USP5, SPTBN1, PSMC6, LDHA, PSMD8, PSMA1, GPX1, IDH1, GSTM3, TCP1, GAD2, CA3, DARS1, PSMB1, HNRNPK, GPD1, CAND1, PSMD13, DDX3X, MAPRE3, ALDH9A1, UBA1, HSPD1, SPTBN2, ATP6V1H, NCKAP1L, UFD1, EEF1G, EEF1B2, PSMD12, ATP6V1G2, PSMD2, HSPA2, ALDH5A1, ADH1A, CAT, ATP6V1B2, TXN, PHGDH, PSMA5, DNM1, DNAJC6, ENO1, ATP6V0D1, EEF1D, ALDOC, TPI1, MAP1A, CCT6A, PSMA3, FBP1, PSMD1, EIF3B, RUVBL2, ATP6V1C1, PSMD6

Column: mmc1.docx-1-Gene_name
Genes (126): FARSB, PSMA6, ARPC1A, LDHB, UBA1, GPD1L, USP14, CKM, YWHAQ, EIF3J, UCHL1, ENO2, TUBA4A, CCT6A, TXNRD1, UBE2D2, EIF2S3, PSMB7, EEF1B2, CCT7, EEF1A2, PGM1, ADH1A, CAND1, IDH3A, MAPRE3, PSMA8, PKM, TXN, USP5, ALDH9A1, PSMA5, SPTBN1, HNRNPA2B1, HSPA5, RPS27A, RPL12, HSPA2, TUBB, PGD, CKMT1A, ALDOC, CCT4, CLTC, HARS1, PSMA3, BLMH, RPL18, HSPA8, HSPA4L, DARS1, HNRNPU, HSPA9, ALDH6A1, DDX1, GLO1, AARSD1, PSMB6, CKB, PSMB5, MAT2A, MAP1A, HSPD1, ELF1, EIF5A, HSP90AB1, AARS1, PSMA1, LDHAL6B, ALDOA, NUCLEOLIN, MDH2, LUC7L3, PSMA4, NPM1, DDX39B, TXNL1, HNRNPAB, LUC7L2, PSMB1, MAT1A, SNRPD3, TCP1, ENOPH1, PSMB2, SPTAN1, CA3, TARS1, HSP90B1, ACTB, PSME1, UBE2O, PLS3, LZTFL1, CCT3, PGK2, HSPA12A, LDHA, EPRS1, PSMB4, ENO1, EIF4H, GLUD1, TUBB2B, HSP90AA1, GPX1, HSPA4, PFKM, GAPDH, NARS1, UBE2V1, TPI1, ALDOB, MDH1, EIF4E, EEF1G, GSTM2, ADH5, IDH1, HNRNPK, GPD1, ATP6V1B2, HSPH1, PSMB3, EEF1A1, DDX17
